Source: Rummagene, which extracts columns of genes from supplementary tables. Genes are given as human symbols even where the study used another organism, and not in the table's order.

Genes (7): AMBP, AZGP1, CST3, CST6, ITIH4, RNASE2, UMOD
Column: 10194_2011_Article_390.nxml--Gene_name
Caption: digestion. A representative mass spectrum concerning the identification of UROM is illustrated in Fig. **2**  Differentially expressed proteins identified by Q-TOF LC/MS analysisUMODAMBPAZGP1ITIH4IGKCRNASE2CST6CST3

Paper: PMC3253154
